Paper: PMC12014601
Source: Rummagene, which extracts columns of genes from supplementary tables. Genes are given as human symbols even where the study used another organism, and not in the table's order.

Column: Table2.xlsx-data-Gene_Symbol
Genes (2489): A1CF A2M AARD ABCA10 ABCA12 ABCA2 ABCA7 ABCB11 ABCB4 ABCE1 ABCG2 ABHD14B ABHD6 ABI3 ABI3BP ABRA ABTB1 ACAP1 ACAT2 ACBD4 ACBD7 ACE2 ACHE ACMSD ACOXL ACSM5 ACTG2 ACTMAP ACTN3 ACVR1C ADA2 ADAM20 ADAM28 ADAMTS13 ADAMTS18 ADAMTS19 ADAMTS2 ADAMTS20 ADAMTS4 ADAMTS8 ADAMTSL1 ADAP2 ADCY1 ADCY2 ADCY5 ADCY7 ADCY8 ADGRG5 ADGRG7 ADGRL1 ADH1B ADM ADORA2A ADORA2B ADRA1B ADRA2A ADRA2B ADRB2 AEN AFF1 AFF2 AFP AGAP9 AGR2 AHNAK2 AHSG AIF1L AIFM3 AIMP2 AJM1 AK4 AK8 AKAP19 AKAP3 AKAP7 AKR1D1 AKR1E2 AKR7A3 ALAD ALB ALCAM ALDH1B1 ALDH1L1 ALDOB ALG14 ALK ALYREF AMER3 AMPD3 AMY1A AMY1B AMY1C AMY2A AMY2B ANG ANGPT1 ANGPT2 ANGPTL3 ANGPTL4 ANKDD1A ANKRD1 ANKRD20A1 ANKRD33B ANKRD36 ANKRD37 ANKRD39 ANKRD63 ANKRD65 ANKS1A ANKS4B ANKZF1 ANLN ANO7 ANO9 ANPEP ANXA1 ANXA13 ANXA2R ANXA4 ANXA9 AOAH AOC3 AOPEP AOX1 AP1M2 APBA1 APBB3 APCDD1 APELA APLN APLNR APOA1 APOA2 APOA4 APOB APOC1 APOC3 ARFGEF3 ARHGAP11A ARHGAP11B ARHGAP23 ARHGAP45 ARHGEF28 ARHGEF37 ARHGEF4 ARK2C ARL10 ARL4C ARMC6 ARMCX4 ARPP21 ARRDC2 ARSJ ARSL ART3 ART4 ARTN ASB2 ASF1B ASGR1 ASGR2 ASIC2 ASIC4 ASPG ASPM ASPRV1 ATAD2 ATF7IP2 ATG16L2 ATG9B ATP10B ATP13A4 ATP1A3 ATP1B2 ATP1B4 ATP2B2 ATP2B4 ATP5MF-PTCD1 ATP5MGL ATP8A1 AUNIP AURKA AURKB AVEN AVPR1A B3GALT1 B3GALT2 B3GALT5 B3GAT1 B3GAT2 B3GLCT B3GNT4 B3GNT5 B3GNT7 B4GALNT1 B4GALNT2 B4GALNT4 B4GALT1 B9D2 BAAT BAZ2A BCAR3 BCL11B BCL2L12 BCL6B BCORL1 BDKRB2 BDNF BEAN1 BEND5 BEST1 BEST4 BHLHA15 BHLHE40 BHLHE41 BHMT BID BIN1 BIRC5 BIRC7 BLM BMAL2 BMERB1 BMF BMP10 BMP2 BMP8A BMP8B BMPER BNIP3 BNIP3L BOLA2-SMG1P6 BOP1 BORA BORCS8-MEF2B BRCA1 BRCA2 BRINP1 BRINP3 BRIP1 BRSK2 BSN BSPRY BST2 BTBD16 BTBD8 BTK BUB1 BUB1B C10orf143 C11orf21 C11orf52 C11orf65 C11orf91 C11orf96 C14orf132 C16orf86 C17orf107 C19orf18 C19orf33 C19orf47 C19orf67 C19orf73 C1QBP C1QL1 C1QTNF1 C1QTNF12 C1QTNF2 C1QTNF6 C1RL C1orf105 C1orf116 C1orf198 C1orf210 C1orf53 C20orf202 C20orf203 C21orf58 C2orf15 C2orf72 C3 C3orf70 C4BPB C4orf46 C4orf54 C5orf34 C5orf46 C5orf63 C6orf118 C6orf52 C7 C8A C8orf34 C8orf44-SGK3 C9orf153 CA2 CA4 CA5B CA9 CAB39L CABCOCO1 CABP1 CABYR CACNA1H CACNA1S CACNA2D2 CADM2 CADM3 CALB1 CALCR CALML4 CALN1 CAMK1 CAMK1D CAMK1G CAMK2N1 CAPN12 CAPN13 CAPN3 CAPN5 CAPN9 CASKIN1 CASP7 CASQ2 CATSPER2 CATSPERE CAV1 CAV2 CAVIN2 CAVIN4 CBLB CBLN2 CBX7 CCBE1 CCDC102B CCDC120 CCDC125 CCDC136 CCDC152 CCDC169 CCDC169-SOHLH2 CCDC18 CCDC183 CCDC191 CCDC30 CCDC33 CCDC60 CCDC68 CCDC85A CCKBR CCL28 CCM2L CCN4 CCNA2 CCNB1 CCNB2 CCNB3 CCND2 CCNE1 CCNE2 CCNF CCNG2 CCRL2 CCT5 CD1D CD226 CD300E CD302 CD320 CD58 CD93 CDC20 CDC25A CDC25C CDC42EP3 CDC45 CDC50B CDC6 CDC7 CDCA2 CDCA3 CDCA5 CDCA7 CDCA8 CDCP1 CDH1 CDH12 CDH17 CDH26 CDH5 CDH6 CDHR2 CDHR3 CDK1 CDK18 CDK19 CDK2AP2 CDKN1A CDKN1C CDKN2A CDKN2B CDKN2C CDKN3 CDRT4 CDT1 CDX2 CDYL2 CEACAM19 CEACAM21 CEBPA CEBPZOS CELF5 CELF6 CELSR2 CELSR3 CENPE CENPF CENPH CENPI CENPK CENPL CENPM CENPN CENPO CENPU CENPX CEP128 CEP152 CEP250 CEP55 CER1 CFAP20DC CFAP44 CFAP70 CFAP91 CFAP96 CFC1 CFC1B CFTR CGA CGN CGNL1 CGREF1 CHAC2 CHAF1A CHAF1B CHEK1 CHRD CHRFAM7A CHRM4 CHRNA3 CHRNA5 CHRNA7 CHST9 CIART CIDEB CIP2A CIT CKAP2 CKAP2L CKM CKS1B CKS2 CLDN11 CLDN19 CLDN3 CLDN4 CLDN7 CLEC2L CLEC4A CLIC5 CLIP3 CLMN CLMP CLSPN CLSTN3 CMKLR1 CMKLR2 CMTM8 CNGA1 CNMD CNNM1 CNNM2 CNTFR CNTN1 CNTN3 COBLL1 COL11A2 COL12A1 COL14A1 COL15A1 COL19A1 COL1A2 COL22A1 COL23A1 COL25A1 COL26A1 COL27A1 COL5A1 COL5A2 COL6A3 COL6A6 COL7A1 COL8A1 COL9A2 COL9A3 COMMD1 COMT COMTD1 COPS3 CORIN CORO1A CORO2A CORT COX6A2 COXFA4L2 COXFA4L3 CPAMD8 CPLX1 CPNE4 CPS1 CPXM2 CPZ CRB1 CRB3 CREB3L1 CREBRF CREG2 CRHBP CRIPTO3 CRLF1 CRMP1 CRTAC1 CRYBG1 CRYBG2 CRYGN CRYGS CRYM CSPG4 CSRNP3 CTAGE6 CTAGE8 CTDSPL CTHRC1 CTSF CTSV CTU2 CUBN CXCL14 CXCL16 CXCL8 CYP11A1 CYP19A1 CYP1B1 CYP27A1 CYP27C1 CYP2D6 CYP2D7 CYP2E1 CYP2J2 CYP3A7 CYP4V2 CYP4X1 CYSLTR2 CYTIP CYTL1 DACT1 DACT2 DAND5 DAPP1 DAW1 DBF4 DCAF13 DCAF5 DCLK2 DCN DCST2 DDC DDI2 DDIAS DDIT4 DDIT4L DDN DDX11 DDX20 DDX21 DEF6 DEPDC1 DEPDC1B DEPTOR DES DGAT2 DGKB DGKI DHDH DHFR DHRS9 DIAPH3 DIMT1 DIO1 DIRAS2 DISC1 DKK3 DLGAP5 DLK1 DMC1 DMGDH DMTN DNA2 DNAAF4 DNAAF8 DNAH11 DNAH6 DNAH8 DNAI1 DNAI3 DNAI7 DNALI1 DNER DNHD1 DNLZ DNM1 DOC2A DOCK3 DOCK6 DOCK8 DOCK9 DOK4 DOK6 DOK7 DONSON DPEP1 DPF1 DPP10 DPP4 DPP7 DPYS DPYSL5 DRP2 DSCAM DSCC1 DSN1 DTD2 DTL DTYMK DUOX1 DUOX2 DUSP14 DUSP2 DUSP26 DUSP9 DUT DYNC2I1 DYNC2I2 E2F1 E2F2 E2F7 EBF2 EBF3 EBF4 ECE1 ECM2 ECT2 EDA2R EDARADD EDN3 EDNRB EEF1AKMT3 EEF1E1 EEF2KMT EFEMP1 EFNA3 EFS EGFL6 EGFLAM EGFR EGLN1 EGLN3 EGR3 EID3 EIF5A2 EIF5AL1 ELFN1 ELMO1 ELOVL4 EMP2 ENO1 ENO2 ENPEP ENPP1 ENPP2 ENPP7 ENTPD3 ENTREP2 EOMES EP300 EP400 EPAS1 EPB41L4B EPCAM EPHA1 EPHA10 EPHA2 EPHA4 EPHA6 EPHX2 EPHX4 EPPK1 EPS8L3 ERBB3 ERCC6L ERICH5 ERLN ERO1A ERRFI1 ERVH48-1 ESAM ESCO2 ESPL1 ESPN ESRP2 ESRRB EXD3 EXO1 EXOC3L2 EXOG EYA1 EYA4 F10 F2 F2RL1 F2RL2 F2RL3 F7 F8 FAAH2 FABP5 FAM111B FAM117B FAM133A FAM13A FAM151A FAM162A FAM181B FAM184A FAM20C FAM228B FAM47E FAM81A FAM86B2 FANCA FANCD2 FANCG FANCI FANK1 FARSB FAS FAXDC2 FBLN2 FBN3 FBXL20 FBXO15 FBXO2 FBXO36 FBXO41 FBXO5 FBXW12 FBXW7 FCGBP FCGR1A FCHO1 FEN1 FERMT1 FES FGA FGB FGD3 FGD5 FGF1 FGF10 FGF11 FGF12 FGF14 FGF18 FGF2 FGF5 FGF7 FGF8 FGFR2 FGFR3 FGG FGL2 FHAD1 FIBIN FIGN FILIP1L FJX1 FLNC FLRT1 FLRT3 FLT1 FLT4 FMC1 FMN1 FMO1 FMO5 FNDC10 FNIP2 FOSB FOXA1 FOXA2 FOXA3 FOXC2 FOXD1 FOXE1 FOXF1 FOXH1 FOXJ2 FOXL2NB FOXM1 FOXO1 FOXP4 FOXQ1 FOXS1 FRAT1 FRK FRMD7 FRMPD3 FSIP2 FTCD FUT5 FUT9 FXYD3 FXYD6-FXYD2 FYB2 FZD4 FZD7 FZD9 G0S2 GABRA2 GABRA5 GABRB1 GABRB2 GAD1 GADL1 GALNT12 GALNT14 GALNT15 GALNT6 GALNT8 GAP43 GAREM2 GARNL3 GART GAS2L3 GATA3 GATA5 GATAD2B GBGT1 GBP1 GBP4 GC GCDH GCNT4 GDF10 GEN1 GFRA2 GGACT GGCT GGTA1 GIMAP4 GINS1 GINS2 GINS3 GINS4 GIPC2 GJA5 GJB1 GJB2 GJD2 GK GLB1L3 GLIPR1 GLIPR1L2 GLRB GLRX2 GLT8D2 GLYATL1 GMNN GNA14 GNB3 GNG2 GNG7 GNRH2 GOLGA6A GOLGA7B GOLGA8A GP1BB GPATCH4 GPC3 GPD1L GPNMB GPR137B GPR143 GPR146 GPR157 GPR158 GPR160 GPR173 GPR179 GPR183 GPR22 GPR35 GPR37 GPR61 GPR63 GPR68 GPR83 GPR87 GPR88 GPRIN1 GPRIN2 GPT GRAMD1C GREM2 GRHL2 GRIA1 GRIK5 GRIN2A GRIN2B GRIN3A GRIN3B GRIP2 GRM1 GRPR GRWD1 GSDMB GSE1 GSG1 GSTA1 GSTA2 GTPBP6 GTSE1 GUCY1A1 GUCY1A2 GYG1 H1-0 H1-1 H1-2 H1-4 H1-5 H2AC11 H2AC12 H2AC13 H2AC14 H2AC15 H2AC16 H2AC17 H2AC18 H2AC19 H2AC20 H2AC21 H2AC25 H2AC4 H2AC7 H2AC8 H2AX H2AZ1 H2BC10 H2BC11 H2BC12 H2BC12L H2BC13 H2BC14 H2BC15 H2BC17 H2BC26 H2BC3 H2BC4 H2BC5 H2BC6 H2BC7 H2BC8 H2BC9 H3-7 H3C1 H3C10 H3C11 H3C12 H3C13 H3C14 H3C15 H3C2 H3C3 H3C4 H3C7 H3C8 H4C1 H4C11 H4C12 H4C13 H4C14 H4C15 H4C2 H4C3 H4C4 H4C8 H4C9 HAAO HAPLN1 HAPLN2 HAPLN4 HAS2 HAS3 HASPIN HAUS7 HAUS8 HAVCR1 HBEGF HBG2 HCN1 HCN2 HCRTR2 HDHD3 HELZ HES6 HESX1 HHATL HHEX HHIP HIC1 HIF3A HILPDA HJURP HJV HK2 HLA-DPA1 HLA-E HLF HMCES HMGB2 HMGCS2 HMMR HMOX1 HMSD HMX1 HNF1A HNF1B HNF4A HNF4G HNMT HNRNPAB HOXB4 HPGD HPN HPSE2 HRK HS3ST4 HSD17B2 HSD17B3 HSD3B7 HSF4 HSPA12A HSPA1A HSPA2 HSPA4L HSPB2 HSPB3 HSPB9 HSPE1-MOB4 HSPG2 HTR1B HTR1E HYDIN IAH1 ICAM4 ID1 ID2 ID3 ID4 IDI1 IDS IFI16 IFIT5 IFITM1 IGDCC3 IGDCC4 IGF1R IGF2 IGFBP3 IGFBP4 IGFBP6 IGFBP7 IGFBPL1 IGIP IGLON5 IGSF1 IGSF10 IGSF9B IHH IL18R1 IL1A IL1RAPL1 IL1RAPL2 IL20RA IL31RA IL4R IMPG1 INAVA INCENP INHA INKA2 INMT INPP1 INSIG2 INSRR INSYN1 INSYN2B IQANK1 IQCJ IQCK IQGAP2 IQGAP3 IRF6 IRF8 IRS2 IRX1 IRX2 IRX5 ISL1 ITGA1 ITGA11 ITGA4 ITGA9 ITGB1BP2 ITGB3 ITIH2 ITIH3 ITIH4 ITPKA ITPKB ITPR3 IYD JAK3 JAKMIP2 JAKMIP3 JARID2 JAZF1 JCAD JMJD4 JMY JPT1 KANK3 KANTR KAZN KCNA4 KCNA5 KCNA7 KCNAB2 KCNAB3 KCNB2 KCNC3 KCNC4 KCNG3 KCNH1 KCNH5 KCNH6 KCNIP2 KCNIP3 KCNIP4 KCNJ1 KCNJ13 KCNJ14 KCNJ16 KCNJ3 KCNK10 KCNK5 KCNMB2 KCNN1 KCNN2 KCNQ2 KCNQ5 KCNS3 KCTD11 KCTD12 KCTD16 KCTD8 KDF1 KDM3A KDM6B KDM7A KDR KHDRBS2 KHDRBS3 KHK KIAA1549 KIAA1549L KIF11 KIF14 KIF15 KIF18A KIF18B KIF1A KIF20A KIF20B KIF23 KIF27 KIF2C KIF4A KIF5C KIFC1 KISS1 KITLG KLF4 KLF9 KLHL13 KLHL14 KLHL30 KLHL31 KLHL38 KLHL6 KLKB1 KLRD1 KMO KNDC1 KNG1 KNL1 KNSTRN KPNA2 KREMEN2 KRT15 KRT19 KRT222 KRT4 KRTCAP3 KSR1 KY KYNU L3MBTL1 LAMA1 LAMB3 LAMB4 LAMC3 LAMP3 LANCL3 LAYN LBR LBX2 LCN12 LCP1 LDHA LDHD LDLR LDLRAD3 LEAP2 LEFTY1 LEFTY2 LGALS1 LGI4 LGSN LHFPL2 LHX8 LIFR LIMCH1 LIN7A LINGO1 LINGO2 LIPH LMF1 LMNA LMNB1 LMNB2 LMO1 LMO2 LMTK1 LOC101930434 LOC102723750 LOC102724334 LOC105371932 LOC105375434 LOC105377864 LOC105379504 LOC107986982 LOC107987025 LOC107987171 LOC112268080 LOC112268458 LONRF3 LOX LOXL3 LPAR3 LPAR4 LPAR6 LPL LRFN3 LRFN5 LRP1 LRP2 LRP2BP LRP8 LRR1 LRRC10 LRRC3 LRRC32 LRRC49 LRRC69 LRRC70 LRRD1 LRRK1 LRRN3 LRRN4 LRRTM3 LSAMP LTBP2 LTBR LURAP1L LUZP2 LY6E LY75 LYSMD2 LYZL4 LZTS1 MAB21L2 MAB21L3 MACC1 MAD2L1 MAFF MAFK MAGI2 MAL2 MALL MALRD1 MAMDC2 MAMDC4 MAML3 MAMLD1 MAMSTR MAP1LC3C MAP2K5 MAP3K21 MAP3K5 MAP3K7CL MAP7 MAPK13 MAPRE2 MAPT MARCHF10 MARCHF11 MARVELD2 MASTL MAT1A MATK MATN3 MBL2 MC4R MCCC2 MCEMP1 MCF2L2 MCM10 MCM2 MCM3 MCM4 MCM5 MCM6 MCM7 MCUB MECOM MEI1 MEI4 MEIS3 MELK MELTF MERTK METTL1 METTL24 MFAP2 MFSD6 MFSD6L MGAM MGARP MGAT4A MGST1 MICA MICAL2 MICB MINAR1 MISP3 MIXL1 MKX MLLT11 MLXIP MLXIPL MME MMP10 MMP23B MMP24-AS1-EDEM2 MMP25 MMRN2 MN1 MND1 MNMIP1 MOG MPV17L MPZL2 MRAS MRC2 MROH7 MRPL54 MRTO4 MSANTD3-TMEFF1 MSH4 MSN MST1 MSTN MTFR2 MTHFD1 MTHFD2 MTLN MTMR11 MTMR7 MTTP MTUS2 MUC19 MVK MXI1 MXRA5 MYBL1 MYBL2 MYCN MYCT1 MYH11 MYH3 MYL1 MYL2 MYLK MYLK3 MYO15A MYO15B MYO1D MYO5B MYO6 MYOF MYOT MYZAP MZT1 NAALADL2 NACAD NALF1 NAP1L3 NAT2 NATD1 NAV3 NCAPG NCAPG2 NCAPH NCF2 NCMAP NDC80 NDP NDRG1 NDST3 NDST4 NEFH NEGR1 NEIL3 NEK2 NEUROG2 NFAM1 NFAT5 NFATC1 NFATC4 NFKBID NGFR NHERF1 NHSL3 NIBAN1 NIFK NKAIN1 NKD2 NLE1 NLGN2 NLGN3 NLGN4Y NLRP2 NMB NME1 NME9 NMU NNAT NOD1 NOL12 NOP16 NOP56 NOTUM NOX4 NPAS3 NPC1L1 NPDC1 NPIPB11 NPIPB12 NPIPB13 NPIPB2 NPIPB3 NPIPB6 NPIPB9 NPPA NPPB NPR2 NPR3 NR1D1 NR3C2 NR4A2 NR6A1 NRG1 NRK NRN1 NRP2 NRXN1 NTN1 NTN3 NTRK2 NUDT1 NUDT13 NUDT15 NUDT18 NUDT8 NUF2 NUP35 NUSAP1 NXPE3 NXPH2 NXPH3 NXPH4 OCLN ODAM OIP5 OIT3 OLFM2 OLFM3 OLFML1 OLFML2A ONECUT1 ONECUT2 OPRL1 OR2K2 OR2T8 OR2W3 ORC1 ORC6 OTULINL OVCH1 OVOL1 OXTR P2RX1 P2RX6 P2RY1 P2RY14 P3H3 P4HA1 P4HA2 PABIR3 PACRG PACSIN1 PAK3 PALD1 PAMR1 PAPOLB PAPPA2 PAQR4 PAQR5 PARD6A PARP14 PARPBP PBK PC PCBP3 PCDH11Y PCDH15 PCDH19 PCDH20 PCDH8 PCDHA10 PCDHA13 PCDHA3 PCDHA4 PCDHA5 PCDHA7 PCDHA9 PCDHAC1 PCDHAC2 PCDHB1 PCDHB12 PCDHB15 PCDHB3 PCDHB4 PCDHB6 PCDHGA1 PCDHGB5 PCDHGB7 PCDHGC4 PCDHGC5 PCLAF PCNA PCOLCE2 PDE1B PDE1C PDE3A PDE4C PDE9A PDF PDGFB PDGFRA PDK1 PDK3 PDK4 PDLIM1 PDYN PDZD7 PDZK1 PDZRN4 PECAM1 PEDS1-UBE2V1 PELI2 PEX11A PEX5L PFKFB3 PFKFB4 PGA3 PGA4 PGA5 PGAM5 PGBD3 PGGHG PHF21B PHLDB2 PIF1 PIGW PIGZ PIK3AP1 PIK3R3 PIMREG PIR PITPNM2 PITPNM3 PITX2 PJVK PKHD1 PKMYT1 PKNOX2 PLA1A PLA2G12B PLA2G3 PLA2G4A PLA2G4B PLAC1 PLAC8 PLAC8L1 PLAGL2 PLAUR PLCB1 PLCD4 PLD6 PLEK2 PLEKHA2 PLEKHG6 PLEKHH1 PLK1 PLK4 PLLP PLOD2 PLPP3 PLPPR5 PLVAP PLXDC1 PLXNC1 PLXND1 PMEL PMF1-BGLAP PNKP PNMA6A PNMA8B PNO1 PNPLA7 POC1A PODXL POFUT4 POLA2 POLE2 POLE3 POLQ POLR1G POLR2L POLR3K POM121C POMC POP1 POP7 POPDC2 POSTN POTEE POTEF POTEI POTEJ POU3F2 POU4F1 POU5F1 POU5F2 POU6F2 PPARG PPARGC1B PPAT PPEF1 PPFIA2 PPFIA4 PPFIBP2 PPIL1 PPP1R13L PPP1R14A PPP1R16B PPP1R1C PPP1R3C PPP1R3E PPP1R3G PPP2R2B PRAG1 PRAP1 PRC1 PRDM1 PRDM11 PRDM8 PRDX1 PRELID2 PRF1 PRICKLE1 PRIM1 PRIMA1 PRKCD PRKCE PRKCG PRKN PRMT8 PROB1 PROCA1 PROM1 PROM2 PRPS1 PRPS2 PRR11 PRR15 PRR15L PRR16 PRR7 PRRG4 PRRT1B PRRT2 PRRX2 PRSS1 PRSS36 PRSS50 PRSS53 PRSS8 PRTG PRUNE2 PSAPL1 PSD PSKH2 PSMC3IP PSRC1 PTCH1 PTCHD1 PTGDS PTGES PTGFR PTGIS PTGS2 PTHLH PTK2B PTPN18 PTPRB PTPRE PTPRF PTPRN PTTG1 PTX3 PURA PUS1 PWP2 PXN QNG1 QPCT QTRT1 R3HDM2 RAB11FIP4 RAB17 RAB25 RAB26 RAB27B RAB33A RAB37 RAB3A RAB3B RAB3C RAB9A RAB9B RABEPK RACGAP1 RAD51 RAD51AP1 RAD51AP2 RAD51B RALYL RAMP2 RANBP1 RAP1GAP RAPGEF5 RARB RASA4B RASGRF1 RASL10B RASSF10 RASSF2 RASSF6 RBL1 RBM3 RBM47 RBP4 RBP7 RCOR2 RDH16 RDH5 REC8 RECQL4 REEP2 REEP6 REP15 RET RFC2 RFC3 RFC4 RFLNA RFPL1 RFPL2 RFTN1 RFTN2 RFX2 RFX3 RFX6 RGL3 RGS18 RGS4 RGS5 RGS6 RGS8 RGS9 RGS9BP RHOD RHOU RHOXF1 RIBC2 RIMBP3B RIMBP3C RIMKLA RIPK4 RMI2 RNASE4 RNASEH2A RNF103-CHMP3 RNF112 RNF128 RNF170 RNF208 RNF212 RNF213 RNF24 RNPC3 ROBO1 ROR1 RORA RPH3AL RPL22L1 RPL36A-HNRNPH2 RPP40 RRM1 RRM2 RRP15 RRP36 RRS1 RSPO2 RSPO3 RTKN2 RTL9 RUMY1 RUMY2 RUMY3 RUMY4 RXRG S100A14 S100A4 S1PR1 S1PR3 SAA2 SAA2-SAA4 SAC3D1 SACK1D SACK1F SAE1 SALL1 SALL3 SAMD11 SAMD12 SAMD14 SAMD5 SASS6 SATB2 SBK1 SBSPON SCARA3 SCARF1 SCART1 SCD5 SCFD2 SCG5 SCIN SCLY SCN11A SCN1B SCN5A SCRG1 SCT SCUBE1 SCX SDC3 SDCBP2 SDF2L1 SDK1 SDK2 SEC14L2 SEC14L5 SEL1L3 SELENOP SEMA3A SEMA3D SEMA3E SEMA3F SEMA4B SEMA5B SEMA6A SEMA7A SERHL2 SERPINA6 SERPINB8 SERPINB9 SERPINC1 SERPIND1 SERPINE2 SERPINI1 SERPINI2 SERTM1 SETBP1 SFN SFRP2 SFXN3 SGK1 SGMS2 SGO1 SGO2 SGPP2 SH2D3A SH2D4A SH2D5 SH3BGR SH3GL3 SH3RF3 SH3TC2 SHANK2 SHB SHC2 SHCBP1 SHFL SHH SHROOM2 SHROOM3 SI SIM1 SKA1 SKA2 SKA3 SKAP1 SLC13A5 SLC14A1 SLC15A1 SLC15A2 SLC16A3 SLC16A4 SLC17A1 SLC19A3 SLC1A1 SLC22A17 SLC22A3 SLC23A1 SLC24A1 SLC24A2 SLC24A3 SLC25A21 SLC25A36 SLC26A5 SLC27A2 SLC27A3 SLC27A6 SLC2A1 SLC2A12 SLC2A14 SLC2A3 SLC2A5 SLC2A6 SLC2A9 SLC30A8 SLC31A2 SLC34A2 SLC35D4 SLC36A1 SLC37A1 SLC38A3 SLC38A6 SLC39A2 SLC39A4 SLC39A5 SLC3A1 SLC44A4 SLC44A5 SLC47A1 SLC4A5 SLC4A8 SLC5A1 SLC5A12 SLC5A9 SLC6A15 SLC6A19 SLC7A2 SLC7A3 SLC7A7 SLC7A8 SLC7A9 SLC8A3 SLC9A1 SLC9A5 SLC9C1 SLCO1A2 SLCO1B1 SLCO1C1 SLCO2A1 SLCO2B1 SLCO4C1 SLCO6A1 SLITRK3 SLN SLX4IP SMAD6 SMAD7 SMAD9 SMAGP SMC4 SMIM10L2A SMIM14 SMIM38 SMKR1 SMLR1 SMPX SNAI1 SNAI3 SNAP91 SNPH SNRPB SNRPD1 SNTB1 SOCS3 SORCS2 SORL1 SOWAHA SOWAHB SOX13 SOX17 SOX2 SOX3 SOX4 SOX8 SP6 SP8 SPAG4 SPAG5 SPARCL1 SPATA18 SPATA21 SPATA6L SPC24 SPC25 SPDL1 SPDYE18 SPESP1 SPIB SPINK1 SPINT1 SPMIP11 SPMIP5 SPNS2 SPON1 SPON2 SPP1 SPRED2 SPTBN2 SPTBN5 SPTLC3 SPTSSB SPX SQLE SRCIN1 SRPK3 SRPX SRRM2 SSC4D SSTR1 ST14 ST6GALNAC2 ST6GALNAC3 ST6GALNAC5 ST8SIA1 ST8SIA4 ST8SIA5 STAC STAC3 STAG3 STAR STARD13 STARD4 STARD5 STAT4 STAT5A STC1 STC2 STEAP1 STEAP2 STIL STING1 STK17B STK32B STK39 STKLD1 STMN1 STMND1 STPG2 STPG4 STRA6 STRC STRIP2 STRIT1 STX11 STX16 STXBP1 STXBP5L SUFU SULF1 SULT1B1 SULT1C2 SULT2A1 SUSD4 SUSD5 SUV39H1 SV2C SYBU SYDE1 SYN2 SYNC SYNDIG1 SYNE3 SYNE4 SYNGR1 SYNPO2 SYNPR SYT13 SYT14 SYT3 SYT6 SYT9 SYTL4 TAC3 TACC3 TAF5 TAF9B TAFA4 TAFA5 TAGLN TAGLN3 TANGO6 TAP1 TARS1 TAS2R10 TAS2R13 TAS2R3 TAS2R4 TAS2R5 TBC1D26 TBC1D30 TBC1D7-LOC100130357 TBX1 TBX19 TBX2 TBX20 TC2N TCF19 TCF24 TCF7L1 TCP11L2 TDO2 TDP2 TDRD12 TDRD6 TEAD4 TECRL TEDC1 TEF TEKT2 TENM3 TESK2 TET1 TEX11 TEX15 TEX19 TF TFCP2L1 TFEC TFPI TGFA TGFB1 TGFB2 TGM3 TIE1 TIPE3 TIPIN TJP3 TK1 TLCD3A TLL1 TLL2 TLR2 TLX1 TM4SF18 TMC4 TMCO4 TMEM121B TMEM125 TMEM132C TMEM132D TMEM132E TMEM140 TMEM156 TMEM169 TMEM176A TMEM176B TMEM178A TMEM178B TMEM200A TMEM200B TMEM232 TMEM236 TMEM255A TMEM266 TMEM35A TMEM37 TMEM38A TMEM40 TMEM45A TMEM59L TMEM63A TMEM71 TMEM72 TMEM74 TMEM74B TMEM8B TMEM91 TMEM92 TMEM97 TMIE TMPPE TMPRSS2 TMPRSS6 TMSB15A TNC TNFRSF10A TNFRSF10C TNFRSF6B TNFRSF9 TNFSF13B TNFSF18 TNFSF4 TNK1 TNN TNNC1 TNNI3K TNS2 TNXB TOP2A TOX3 TP53I3 TPMT TPPP TPX2 TRABD2B TRAF1 TRAIP TRAK2 TRANK1 TRIM22 TRIM36 TRIM38 TRIM5 TRIM54 TRIM59 TRIM66 TRIM71 TRIM72 TRIP13 TROAP TRPC4 TRPM3 TRPV4 TSC22D1 TSHZ3 TSLIG3A TSPAN10 TSPAN2 TSPAN32 TSPAN7 TSPO TSPOAP1 TSPYL5 TTBK1 TTC21A TTC36 TTC39B TTC6 TTC9 TTF2 TTK TTLL3 TTLL7 TTPA TTR TUBA1A TUBA1B TUBA3D TUBB1 TUBB8B TUNAR TVP23A TVP23C-CDRT4 TWIST1 TXNRD1 TXNRD2 TYMP UAP1L1 UBD UBE2C UBE2J1 UBE2QL1 UBE2S UBE2T UBN2 UCHL1 UCHL3 UFD1 UGP2 UGT2B11 UGT2B7 UGT3A1 UGT3A2 UHRF1 ULK4 UNC13C UNC5B UNC5D UNC79 UNC80 UPK1B UPK3A UPK3BL1 UPK3BL2 URB2 USH1C USP1 USP16 USP18 UTP14A UTS2R VASH2 VCAN VDR VEGFA VGLL3 VIPR2 VRK1 VSIG1 VSIR VTN VWC2 WDHD1 WDR54 WDR62 WDR72 WDR76 WDR77 WDR86 WFDC1 WFDC2 WFIKKN1 WIPF1 WIPF3 WNK1 WNK2 WNT9B WSB1 XDH XKR9 XRCC2 XRCC3 XRCC4 XRRA1 YARS1 YPEL1 YPEL3 YWHAH ZC3H12B ZC3H6 ZC3HAV1L ZCCHC12 ZCWPW2 ZFHX3 ZFP2 ZFP3 ZFP36 ZFP36L1 ZFP37 ZFP57 ZFR2 ZG16 ZIC3 ZIC5 ZKSCAN8 ZMIZ1 ZNF124 ZNF135 ZNF160 ZNF19 ZNF25 ZNF292 ZNF311 ZNF367 ZNF385D ZNF391 ZNF395 ZNF404 ZNF423 ZNF44 ZNF470 ZNF483 ZNF487 ZNF497 ZNF525 ZNF528 ZNF558 ZNF600 ZNF695 ZNF704 ZNF717 ZNF724 ZNF732 ZNF737 ZNF765-ZNF761 ZNF774 ZNF792 ZNF804A ZNF836 ZNF850 ZNF852 ZNF862 ZNF883 ZSWIM4 ZSWIM5 ZWILCH ZWINT
